Paper: PMC13704499
Gene lists read by software from the paper's tables and supplementary files (Rummagene). Names were converted to human gene symbols, whatever the organism studied; row order is not kept.

Column: v1.xml-Table_1-Gene
Genes (17): KMT2E, KMT2D, SETD1B, SETD2, EHMT1, KMT2A, EZH1, NSD2, KMT2B, SETD5, EZH2, NSD1, ASH1L, SETD1A, KMT2C, EHMT2, KMT5B
